Paper: PMC10334285
Source: Rummagene, which extracts columns of genes from supplementary tables. Genes are given as human symbols even where the study used another organism, and not in the table's order.

Column: mmc6.xlsx-GO_of_upregulated_DTGs-Unnamed_9
Caption: Multimedia component 6
Genes (25): ADIRF, CD53, CHST1, FBXW10, FRMD1, IL3RA, KCNK2, KCNMB4, KLHL10, LDHAL6B, LMO2, MMP25, NHLRC1, NOXRED1, PADI4, PPP1R14D, PRDM7, RASD1, SERPINB10, SLC22A9, TTLL9, UGT2A1, UNC5CL, USHBP1, ZMYND10
